Source: Rummagene, which extracts columns of genes from supplementary tables. Genes are given as human symbols even where the study used another organism, and not in the table's order.

Genes (10): ABCA1, AGXT, APP, BACE1, BAG2, BDNF, CNR2, PTBP2, SIRT1, THBS1
Column: fneur-08-00342.nxml--Target_site_s
Caption: could be participated in the pathogenesis of AD by regulating multiple targets (see Table **1**)  microRNAs (miRNAs) in Alzheimer’s diseasePTBP1/2APPBACE1SPTABCA1PTBP2GSK-3βSIRT1BAG2CB2BDNFcrmp2PTEN/FOXO3aPTPα15-LOXTHBS1

Paper: PMC5513952
